Gene lists read by software from the paper's tables and supplementary files (Rummagene). Names were converted to human gene symbols, whatever the organism studied; row order is not kept.

Genes (137): ADAMTSL2, ARL1, AXL, BABAM1, C9orf40, CAD, CALML3, CAMK2G, CAPN2, CCAR2, CCDC88B, CHST14, CIAO1, CKAP5, CNOT1, CNPY2, CRELD2, CRP, CX3CL1, DBN1, DIS3L2, DMBT1, EIF1AY, EIPR1, EMD, FGA, FGB, FGG, FGL1, FLT4, FREM2, FTH1, FTL, GLCE, HAMP, HLA-C, HMGB2, HPN, HSP90AA1, HSP90AB1, HSPA4, HSPH1, IL33R, ILF2, ILF3, ISG15, IVL, LAMA2, LAMB1, LAMC1, LAMC3, LTBP2, MAPKAPK5, MAVS, MCM3, MIA2, MT2A, MTURN, MUC1, MUC2, MUC20, MUC5B, MYL1, MYL4, MYLK, MYO10, MYO1A, NADK, NAPSA, NBL1, NES, NEXN, NIPBL, NPL, NPPA, OGFR, PAFAH1B2, PIK3AP1, PMVK, PODXL, PPP1R2, PRAMEF12, PROC, PRSS8, PSMA1, PSMA2, PSMA3, PSMA4, PSMA5, PSMA6, PSMA7, PSMB1, PSMB10, PSMB2, PSMB3, PSMB4, PSMB5, PSMB6, PSMB7, PSMB8, PSMB9, PTPRG, PTX3, RAB3GAP2, RAB4B, RANBP1, RBBP7, RELCH, RPLP2, SAA1, SAA2, SAFB, SASH3, SCARA5, SCFD2, SCGB3A2, SDC1, SDK2, SF3A1, SFTPB, SH3BP2, SLAIN2, SVEP1, TGOLN2, TMEM132B, TNFSF10, TNNT1, TPM2, TPM4, TSLIG1, UBA2, UPF1, VSIG4, VWA8, VWF, YWHAE, YWHAG
Column: 12931_2025_3326_MOESM1_ESM.xlsx-Table_S2-Unnamed_1

Genes (204): ABHD8, ABI2, ACTA1, ACTA2, ACTB, ACTBL2, ACTG1, ACTN1, ACTR2, ACTR3, ADH5, AIDA, AKAP19, AKR7L, ALDOA, ALDOC, ALOX12, ANO6, ARIH1, ARPC1B, ARPC2, ARPC3, ARPC4, ARPC5, ARRB1, ART3, ATP2A3, ATP8A1, BCAN, BCAP31, BKGD, C5AR1, CAB39, CALHM5, CAP1, CASP3, CCM2, CD151, CD226, CD36, CD40LG, CD47, CD58, CD9, CDC50A, CEACAM8, CFHR4, CLDN5, CLEC1B, CLIC5, CMIP, CMTM5, CORO1A, CORO1B, CORO1C, COTL1, CPT2, CSK, CTDSPL, CTNND1, CXCR4, CYCS, CYFIP1, DAAM1, DDAH2, DOK2, DPP3, DPP7, DPYSL2, ECE1, EHD3, ELMO1, ENO1, ESAM, ETF1, F11R, F2RL3, FAM234A, FERMT3, FEZF2, FHL1, FHOD1, FLNA, FYB1, FYN, GDI1, GLO1, GNAQ, GNAZ, GNB1, GNG11, GNG5, GP1BB, GP9, GPI, GSTO1, GUCY1A1, HDHD2, IDH1, IL16, ILK, ISOC1, ITGA2, ITGA2B, ITGA6, ITGB1, ITGB3, LAMTOR2, LAMTOR5, LECT2, LIMA1, LIMS1, LYN, MAN1A1, MAP4K4, MARF1, MBLAC2, MDH1, MGLL, MIF, MINDY1, MPIG6B, MPL, MSRA, MYADM, MYOD1, NAGA, NCKIPSD, NHLRC2, NME1, NT5C, NUDC, OLA1, P2RX1, PA2G4, PAFAH1B1, PARVB, PDLIM1, PECAM1, PFN1, PITPNB, PLCB3, PLXNA4, PLXNB3, PNP, PPIA, PRCP, PRDX3, PRKACB, PRKAR1A, PRKCB, PSTPIP2, PTPA, PTPN11, PTPN6, PTPRA, RAB10, RAP1B, RARS1, RASA1, RASA3, RIPOR3, ROCK1, RPL21, RSU1, SCAMP2, SEPTIN11, SEPTIN2, SEPTIN5, SEPTIN7, SH3BGRL, SH3BGRL2, SH3BGRL3, SLC22A4, SLC25A6, SLC2A3, SLC9A1, SNAP23, SOD2, SRC, STIM1, STX11, STX4, STXBP2, STXBP5, SUSD1, SYTL4, TACC2, TAOK3, TESC, TLN1, TMX1, TPI1, TPT1, TRPC6, TUBA3C, TUBA4A, TUBB1, TXNDC12, UST, VCL, WDR1, XPNPEP1, YES1
Column: 12931_2025_3326_MOESM1_ESM.xlsx-Table_S2-Unnamed_6

Genes (83): ACTN2, ALOX5AP, ANKRD13A, ARHGAP9, ARIH1, ASPSCR1, ATP2C1, BABAM1, BNIP2, BSDC1, CACYBP, CALML5, CAPN2, CARD8, CCAR1, CCDC88B, CNOT1, COPS6, COPS7B, CSE1L, DIS3L2, DMBT1, DOCK5, DYSF, ECRG4, EFTUD2, EIPR1, EXOC3L2, FGB, FGG, FGR, GLCE, HLA-C, HSD17B11, ILF3, ISG15, KITLG, MAP3K5, MIA2, MTURN, MUC1, MUC2, MYLK, MYO10, MYO1A, NBAS, NES, NEXN, NIBAN1, NIPBL, PIK3AP1, PPP1R7, PPP2R5A, PPP6R2, PPP6R3, PRAMEF12, PSMB7, PSMD1, PSMD11, PTMA, RAB3GAP2, RAB4B, RASSF2, RELCH, RGS6, RHAG, RPSA, SCFD2, SCGB3A2, SDK2, SEL1L, SFTPB, SLC29A1, SRSF6, TIPE2, TSLIG1, TUBA4A, UBAC1, UPF1, USP24, VPS29, WDR81, XRCC5
Column: 12931_2025_3326_MOESM1_ESM.xlsx-Table_S3-Unnamed_1

Genes (102): ACLY, ACTA1, ACTA2, ADH4, ADIPOQ, APCS, ARPC1B, ART3, AS3MT, BAX, BTD, C1QTNF3, C5, CANT1, CD40LG, CD5L, CDC42BPB, CDC50A, CEMIP2, CEP131, CEP41, CES2, CFHR4, CNDP1, CNTFR, CP, CPN1, CPT2, CRP, CTPS1, CYTL1, DDX3X, DENND3, DPP3, DPP7, DSG2, DSP, DYTN, EFNB1, ENPEP, FBLN1, FCGBP, FCN3, FEZF2, FNBP1L, GALNT6, GM2A, GPT, H1-0, HEBP2, HGFAC, HSPA9, HYDIN, IGFBP2, ITGA11, KPRP, LORICRIN, LPA, LTBP3, LY6G6C, MB, MECR, MIPOL1, MMP14, MRC2, NCAM2, NIF3L1, OPTN, OSCAR, PA2G4, PIK3IP1, PMPCB, PPM1F, PRG3, RBP4, RNF213, RPL10A, RPL23, RPS13, RPS23, RPS7, S100A10, S100A14, S100A16, SERPINA3, SERPINH1, SLURP1, SPRR1B, SPRR2D, SPTBN5, STIM1, TBC1D30, TG, TMEM59, TPT1, TTR, TUFM, U2AF1, UBR1, WFDC2, YOD1, ZSWIM9
Column: 12931_2025_3326_MOESM1_ESM.xlsx-Table_S3-Unnamed_6

Genes (10): ACTA2, ARPC1B, CAPN2, CFHR4, HLA-C, MUC1, MYLK, RAB3GAP2, SFTPB, TSLIG1
Column: 12931_2025_3326_MOESM1_ESM.xlsx-Table_S4-Table_S4_Univariate_logistic_regression_analysis_of_selected_biomarkers_and_correction_for_confounders; 12931_2025_3326_MOESM1_ESM.xlsx-Table_S5-Table_S5_Welch_s_variance_test_and_power_calculation_of_selected_biomarkers

Paper: PMC12317503
